Paper: PMC6070303
Gene lists read by software from the paper's tables and supplementary files (Rummagene). Names were converted to human gene symbols, whatever the organism studied; row order is not kept.

Column: v1.xml-Table_4-Gene_Symbol
Genes (48): ALDH7A1 ARHGAP32 ATP2A2 ATP2B1 ATP5PB CACNA1C CACNG8 CADM1 CADM2 CHRM2 CLCC1 CNNM1 CNTNAP2 DLG2 DRP2 FMR1 GABRA2 GLRA2 GRIN2A GRIN2B KCNB1 KCNC4 KCNH1 KCNJ15 KCNJ6 KCTD16 LRRC8B MEF2C NIPAL1 NLGN1 PCDH19 RIMS2 SCN2A SCN8A SLC12A5 SLC23A2 SLC24A4 SLC4A4 SLC4A8 SLC5A12 SLC9A2 SLC9A7 SV2B SYT1 SYT11 TLN2 TRPM3 TSC1

Column: v1.xml-Table_5-Target_gene
Genes (8): GRIN2A GRIN2B KCNB1 MEF2C SCN2A SLC12A5 SYT1 TSC1
